Paper: PMC13791521
Gene lists read by software from the paper's tables and supplementary files (Rummagene). Names were converted to human gene symbols, whatever the organism studied; row order is not kept.

Column: 12931_2026_3845_MOESM5_ESM.xlsx-Results-ChannelName
Genes (14): PTGDR2, CXCR5, IL7R, B3GAT1, CCR4, CD28, CD27, IL3RA, CD38, CEACAM8, CXCR3, CCR6, CCR7, KLRB1
